Paper: PMC3916116
Source: Rummagene, which extracts columns of genes from supplementary tables. Genes are given as human symbols even where the study used another organism, and not in the table's order.

Column: jcmm0018-0038.nxml--Gene_symbol
Caption: PAX3 direct target genes. Some PAX3 targets, such as genes involving melanogenesis (DCT and TYRP**1**)  Alterations of gene expression (fold change) in neuroblastoma cells by PAX3 knock-down assessed by microarray and qPCRMicroarrayUp-regulated genesCOL1A1VCANIL6STJUNCDKN1ADDB2MDM2IGFBP3MAPK3BAXSMAD2CDK5SHC1NID1FOXO3PDPK1Down-regulated genesMCM7GTSE1AURKBBIRC5BUB1AURKACDCA3CENPACDC25AHMMRSKP2CCNA2CCNB1BRCA1POLA2CALM3PLK1CDC20CDT1TFDP1H1FXCDK2TUBB2CGJA1MITFCAV1Up-regulated and Down-regulated genesTP53BCL2SMARCA4GRK6CASP3
Genes (47): AURKA, AURKB, BAX, BCL2, BIRC5, BRCA1, BUB1, CALM3, CASP3, CAV1, CCNA2, CCNB1, CDC20, CDC25A, CDCA3, CDK2, CDK5, CDKN1A, CDT1, CENPA, COL1A1, DDB2, FOXO3, GJA1, GRK6, GTSE1, H1-10, HMMR, IGFBP3, IL6ST, JUN, MAPK3, MCM7, MDM2, MITF, NID1, PDPK1, PLK1, POLA2, SHC1, SKP2, SMAD2, SMARCA4, TFDP1, TP53, TUBB4B, VCAN
